Paper: PMC7235254
Source: Rummagene, which extracts columns of genes from supplementary tables. Genes are given as human symbols even where the study used another organism, and not in the table's order.

Column: 41419_2020_2589_MOESM7_ESM.docx-0-Gene
Caption: Supplemental Information- clean
Genes (38): PAX6 SFRP4 HNF1B RFX6 BAK1 ENO2 POU5F1 HNF1A SOX9 PDX1 BAX SFRP5 WNT8B WNT5B PMAIP1 BAD NANOG SFRP1 HHEX WNT7B FOXA1 GATA4 FOXA2 GATA6 WNT2B BCL2 MNX1 SOX17 BBC3 ALDOC HNF4A MCL1 SOX2 HK2 SFRP2 BCL2L11 WNT5A BID
